Paper: PMC7759649
Gene lists read by software from the paper's tables and supplementary files (Rummagene). Names were converted to human gene symbols, whatever the organism studied; row order is not kept.

Column: fonc-10-608911.nxml--UPR_Element
Caption: all of which are UPR transmembrane sensors of cellular stress ( Figure 1A , **Table 1**)  Overview of the UPR signaling cascade under normal homeostatic conditions and ER stressGRP78ATF6IRE1XBP1PERKeIF2αATF4CHOP
Genes (7): ATF4 XBP1 ATF6 DDIT3 ERN1 HSPA5 EIF2AK3
